Paper: PMC11040703
Gene lists read by software from the paper's tables and supplementary files (Rummagene). Names were converted to human gene symbols, whatever the organism studied; row order is not kept.

Column: au3c00749_si_002.xlsx-LigCys3D_Pos-kinase_group; au3c00749_si_002.xlsx-CDFG-kinase_group
Genes (5): CAMK2G SULT1E1 TKT TXK TYR

Column: au3c00749_si_002.xlsx-LigCys3D_Pos-kinase_name
Genes (30): AKT1 AURKA BMPR2 BMX BTK CAMKK2 CDK2 CSNK1G1 EGFR EPHB3 ERBB4 FGFR1 FGFR2 FGFR4 FLT3 GSK3B ITK JAK3 KDR MAP2K1 MAP2K7 MAP3K7 MAPK1 MAPK10 MAPK3 NEK2 PIM1 RPS6KA3 SRC ZAP70

Column: au3c00749_si_002.xlsx-New_Kinase_Pred_Pos-kinase_name
Genes (391): AAK1 ABL1 ABL2 ABR ACVR1 ACVR1B ACVR1C ACVR2A ACVR2B ACVRL1 AKT2 AKT3 ALK AMHR2 ANKK1 ARAF AURKB AURKC AXL BCR BLK BMP2K BMPR1A BMPR1B BMX BRAF BRSK1 BRSK2 BTK BUB1 BUB1B CAMK1 CAMK1D CAMK1G CAMK2A CAMK2B CAMK2D CAMK2G CAMK4 CAMKK1 CAMKV CASK CDC42BPA CDC42BPG CDC7 CDK10 CDK11B CDK13 CDK14 CDK16 CDK17 CDK18 CDK19 CDK20 CDK4 CDK5 CDK6 CDK8 CDK9 CDKL1 CDKL2 CDKL3 CDKL4 CDKL5 CERT1 CHEK1 CHEK2 CHUK CIT CLK1 CLK2 CLK3 CLK4 CSF1R CSK CSNK1A1 CSNK1A1L CSNK1D CSNK1E CSNK1G2 CSNK1G3 DCLK1 DCLK2 DCLK3 DDR1 DDR2 DMPK DSTYK DYRK1A DYRK1B DYRK2 DYRK3 DYRK4 EIF2AK1 EIF2AK2 EIF2AK3 EIF2AK4 EPHA1 EPHA10 EPHA4 EPHA5 EPHA6 EPHA7 EPHB4 EPHB6 ERBB2 ERBB3 ERN1 ERN2 FER FES FGFR3 FGR FLT1 FLT4 FRK FYN GAK GRK1 GRK3 GRK4 GRK5 GRK6 GRK7 GSK3A GUCY2C GUCY2D GUCY2F HCK HIPK1 HIPK2 HIPK3 HIPK4 HUNK IGF1R IKBKB IKBKE ILK INSR INSRR IRAK2 IRAK3 IRAK4 ITK JAK1 JAK2 JAK3 KIT KSR1 KSR2 LATS1 LATS2 LIMK1 LIMK2 LMTK1 LMTK2 LMTK3 LRRK2 LTK LYN MAP2K2 MAP2K3 MAP2K4 MAP2K5 MAP2K6 MAP3K1 MAP3K10 MAP3K11 MAP3K12 MAP3K13 MAP3K14 MAP3K15 MAP3K19 MAP3K2 MAP3K3 MAP3K4 MAP3K5 MAP3K6 MAP3K8 MAP4K1 MAP4K2 MAP4K3 MAP4K4 MAP4K5 MAPK11 MAPK12 MAPK15 MAPK4 MAPK6 MAPK7 MAPK8 MAPK9 MAPKAPK2 MAPKAPK3 MAPKAPK5 MARK1 MARK2 MARK3 MARK4 MAST1 MAST2 MAST3 MASTL MATK MELK MERTK MET MINK1 MKNK1 MKNK2 MLKL MOK MOS MST1R MUSK MYLK MYLK2 MYLK3 MYLK4 MYO3A MYO3B NEK1 NEK10 NEK11 NEK3 NEK4 NEK5 NEK6 NEK7 NEK8 NEK9 NIM1K NLK NPR1 NRBP1 NRK NTRK1 NTRK2 NTRK3 NUAK1 NUAK2 OXSR1 PAK1 PAK2 PAK3 PAK4 PAN3 PASK PBK PDGFRA PDGFRB PDIK1L PDPK1 PEAK1 PHKG1 PHKG2 PIM2 PIM3 PINK1 PKMYT1 PKN1 PKN2 PKN3 PLK1 PLK2 PLK3 PLK4 PNCK PRKAA1 PRKAA2 PRKACA PRKACB PRKACG PRKCA PRKCB PRKCD PRKCE PRKCG PRKCH PRKCI PRKCQ PRKCZ PRKD1 PRKD2 PRKD3 PRKG2 PRKX PRP4K PSKH1 PSKH2 PTK2 PTK2B PTK6 PXK RAF1 RIPK1 RIPK4 RNASEL ROCK1 ROR1 ROR2 ROS1 RPS6KA1 RPS6KA2 RPS6KA3 RPS6KA4 RPS6KA5 RPS6KA6 RPS6KB1 RPS6KB2 RPS6KL1 RYK SBK1 SBK2 SBK3 SCYL1 SCYL3 SGK1 SGK3 SIK1 SIK2 SIK3 SLK SNRK SRMS SRPK1 SRPK2 SRPK3 STK10 STK11 STK16 STK17A STK17B STK3 STK31 STK32B STK33 STK35 STK36 STK38 STK38L STK39 STK4 STK40 STRADA STRADB STYK1 SYK TBCK TBK1 TEC TEK TESK1 TESK2 TEX14 TGFBR1 TGFBR2 TIE1 TLK1 TLK2 TNIK TNK1 TNK2 TNNI3K TRIB1 TRIB2 TRIB3 TSSK1B TSSK2 TSSK3 TSSK4 TSSK6 TTBK1 TTBK2 TTK TXK TYK2 TYRO3 UHMK1 ULK1 ULK2 ULK3 ULK4 VRK1 VRK2 VRK3 WEE1 WEE2 WNK3 WNK4 YES1

Column: au3c00749_si_002.xlsx-CDFG-kinase_name
Genes (42): AAK1 BMP2K CDKL1 CDKL2 CDKL3 CDKL4 CDKL5 FLT1 FLT3 FLT4 GAK GSK3A GSK3B KDR KIT MAP2K1 MAP2K2 MAP2K3 MAP2K4 MAP2K5 MAP2K6 MAP2K7 MAP3K14 MAP3K20 MAP3K7 MAPK1 MAPK15 MAPK3 MAPKAPK5 NLK PDGFRA PDGFRB PRKD1 PRKD2 PRKD3 PRP4K RPS6KA1 RPS6KA2 RPS6KA3 RPS6KA6 STK36 TGFBR2
